Source: Rummagene, which extracts columns of genes from supplementary tables. Genes are given as human symbols even where the study used another organism, and not in the table's order.

Genes (1278): UST, MAML2, MATK, KLRC3, NTM, SDC2, TNFRSF13C, SERPINA1, MYADM, CLEC4A, KDM1B, NCAM2, TSPAN13, SMOC2, BLVRB, GNG7, TKT, ADTRP, SLC7A11, MOB3B, IFNG, SNX10, APLP2, COCH, A2M, ZMIZ1, TNFRSF1B, PKIG, ZNRF3, HBB, SPTLC2, PRICKLE1, TPM2, HSPD1, PTGDS, KCNQ5, STPG2, CXCL3, MCM7, BCL11A, OSBPL10, JSRP1, FHIT, PNOC, MS4A4A, HMGB2, BTG2, TNFSF13B, MXD1, RAB13, BIRC3, FBP1, GNB4, HCK, PDE3A, CAPG, NMUR1, GZMK, SOX5, ASCL2, RAD51, BANK1, HLA-DQA2, CDC42EP3, PAM, S100A12, ZYX, BIRC5, SLC25A39, BLK, GAB1, PTGDR, CLIC2, MAML3, FGD1, CD69, CD68, PARM1, HLA-DRB1, LAIR2, ABCA6, CD7, CD22, BCAS1, LILRB1, CCBE1, RPL22L1, JUN, SULT1A1, TUBB1, IFITM3, MT-ND4L, IER3, ARHGAP26, SH3BP2, NOVA1, NCF1, HDAC9, HIPK4, CPNE5, NPC2, AHR, MEF2A, NAIP, TIMD4, IL26, E2F2, CARMIL1, PIF1, IRF4, MYO1D, CEBPB, ACOT6, CDHR4, PID1, EPHB6, ADAM23, FCGRT, CACNB4, CCNA2, CDK14, ISG15, TNFSF10, MYO1E, DLG2, TIGIT, BID, PPP1R36, CFD, C19orf33, LAP3, HMGB3, SASH1, MYO1F, RILPL2, KIF11, PRKAR2B, CALR, CD86, VNN1, SNX30, JDP2, DAAM1, TUBA1B, PLK1, ADGRE1, MCL1, SLCO4A1, CD302, GRIK4, DNM3, UBE2D1, L1TD1, TUBB, C8G, PASK, KLF10, CHODL, FRMPD3, FCRL3, SCIMP, SAMHD1, CDS1, CACNA1B, RTN3, NCOA3, FN1, TRPS1, FCGR1A, EREG, ARHGAP6, PRAM1, CATSPER1, S100A8, FRY, ANKS1B, ITGAX, E2F5, CSNK2A3, CDKN1A, SLC22A15, CDC45, F13A1, TPPP3, FGFBP2, EIF5AL1, PRDM16, NAMPT, MAFB, BACH2, CD34, RNF212B, PPP4R4, STAT1, SH3PXD2B, PRKCH, ARHGEF40, BATF3, HLA-DPB1, FCRL5, LILRB4, NKG7, CCNE1, MEIS1, APP, CUX1, ID1, AURKA, FLT3, CRISPLD2, AP1S2, KIF21A, FAM111B, GPBAR1, ITM2C, LYAR, ESCO2, VSIR, EGR1, TMEM170B, SAMD12, MYC, CLU, MSANTD1, MEF2C, KCNH8, E2F1, OLR1, ANK2, EGFL7, NYAP2, CDCA2, PACRG, ACTN1, PLEKHG1, FXYD2, ME1, MX1, SMPD3, NCALD, EMILIN2, TAFA2, SH3RF3, IKZF2, DDIT4, BEX1, CLIC1, DENND5B, TYMP, CCR6, SFTPB, TPD52L1, CCNG2, MCC, SRGAP1, C1orf21, FAM110C, DST, KRT1, IER2, LILRA5, ZSWIM6, RPL23, ASGR1, SORCS3, KCNK10, DOK3, KCNK13, FAM131C, IFIT1, DNAH8, NFKBIA, AFF3, ZNF704, CX3CR1, MCTP1, ALDH2, RHOBTB3, CD4, GZMH, RORB, SEC14L3, PTPRG, BST1, HMGA1, CD70, SMC2, CPED1, CKS2, KIR3DL1, RNASE6, BACH1, FCER1G, FILIP1L, NRGN, PAX5, DUSP1, QPCT, LRTM3, C9orf57, CSTA, MS4A7, LRMDA, FOS, FGL2, CDC42BPA, CPA5, AQP3, ZBTB16, SHCBP1, CTSL, SOCS3, AP1S3, COL19A1, MGST1, LINGO2, NFKBIZ, DAPP1, IL17RB, HBA1, MAPKAPK3, ROR2, TENT5C, CLDN4, TYROBP, PLXNB2, CENPM, RHOC, RAB27B, DDIT4L, PYCARD, MPP1, ADAM12, SERINC5, CD19, GADD45G, C5AR1, CKAP2L, JAM3, ITGA9, BRI3, AKAP6, RBBP8, PATJ, FCRL6, ARPC1B, LY96, MELK, HLA-DQB1, ASAP1, RPS20, HMOX1, MAL, PPP1R14B, RBFOX2, CD72, HES4, TSHR, BCL11B, GSTO1, HNMT, GNG11, CTSS, PBK, CD247, KIRREL3, TRPA1, PTK2, RGCC, TNFAIP6, PLAAT2, SYTL2, IL17RA, MERTK, ZMYND10, EPHX4, DENND5A, PLEK, ARMH1, DSCAML1, TRIM58, SLC44A1, IFI6, TREM1, TRAT1, PILRA, ABCA1, BICC1, CMC1, SNX8, ZNF385A, SPC25, ARHGAP42, NCAPG, SGMS2, SESN3, WWC2, KCNK1, MED13L, SELP, DNAJB1, FKBP1A, ASAH1, FGFR2, GZMA, STARD13, GLRA3, FNDC3B, LRP12, HACD1, GASK1B, RASAL2, CTBP2, MYO3B, FBXO43, CD9, ANXA2, LDB2, KCNK7, CTSB, RAB31, GAPT, TMEM74B, DLEU7, SYTL3, PLXNA4, KLF6, SH3RF2, SLC4A10, CRIP2, ZNF804A, JCHAIN, WDFY2, RBFOX3, SAMD4A, MARCO, RAD51AP1, FGF18, CEP112, GLCCI1, CLIC3, SYT16, NPW, MS4A6A, GRN, KLRD1, SGK1, KCNJ10, FCGR3A, CES1, LARGE1, AXL, OTOF, MYOM2, JARID2, TKTL1, HLA-DOB, MT-ATP6, ADGRG1, SCN9A, ZFAND5, PECAM1, BACE2, NOSIP, YWHAH, DSC2, PTGIR, MTSS1, FABP5, APBA1, MBOAT7, TTC38, ZNF703, GIMAP7, RBP7, CD36, GRK3, KIR2DL3, LYL1, GSTP1, SKA1, EPS8, SERPINE1, C12orf57, RBM20, LILRA2, CDC6, CD24, TSC22D1, CTSG, ISG20, NRXN1, THBS1, MAP1A, CXXC5, RRM2, ALCAM, GZMB, PVALB, SMCO4, PMAIP1, HES7, FRMD3, RHOB, SLC29A4, DNAJC5B, IRS2, SLC11A1, CTSD, FOXP3, FCER2, GALNT14, ASPM, SDK2, NEFM, ZNF683, PAWR, MEIKIN, RASSF2, KIR2DL4, CRTAP, NCAM1, NCOR2, CD55, TIMP1, KYNU, TSPO, C1orf54, CMTM5, MYOF, KIF4A, DSE, CD3D, COTL1, DUSP6, TGFBR3, HMMR, EAF2, VCAN, CLEC7A, PLPP5, SLC25A2, ATP8B4, TGFBI, ICOS, ACER3, IGLL1, RNASE2, PRF1, RHOXF1, KLRC1, SH2D2A, C1QA, CSF1R, TCF4, SLC2A9, FOXD1, CST7, TCERG1L, SUGCT, FOXP1, ETS2, NEXMIF, LST1, MCM10, CATSPERQ, TPD52, PSAP, DPH6, FGR, NME1, TPX2, ELFN2, SPON2, APBA2, CCL4, DTL, RUSC2, SYNGR1, LRRC4C, EPB41L4A, GCM1, PKIB, ANK3, OXTR, MKI67, CST3, HEY2, MCM4, C1orf162, SPOCK3, RGS18, MS4A4E, CAMK1, ACSL1, KLRK1, PLA2G4A, ADA2, TYMS, GGA2, UHRF1, LDHB, HVCN1, SPRY1, CXCR4, ARHGEF28, IL18RAP, AGAP1, ST8SIA1, PPM1F, ACSM3, GNGT1, CD40, MARCKS, IFIT3, ZEB2, LYPD6B, RCAN3, MGAM, FKBP11, CDK1, DUOXA1, C9orf72, CD33, FCRL2, PTPRM, ARID5B, PEG10, STXBP2, SPC24, ARID3A, ZFAT, CHN1, IL6R, CCNB1, ST8SIA6, PCSK1N, DISC1, TMTC1, PTGS2, TNFRSF18, RORA, AOAH, PPP2R2B, SHROOM3, LYZ, NR4A1, CDKN1C, TPRG1, RETN, PCDHGA7, CREG1, EFNA5, GNS, PRSS23, NEDD4L, GNAQ, AGBL4, OSBP2, CLMN, DGKG, CDKN3, F2R, RUNX2, AARD, IRAK3, ARRB1, CR1, DPYD, PPM1L, TNFAIP3, PHACTR2, LRP1B, PRKCE, CDA, CDCA5, CPPED1, TMEM17, DAB2IP, PDE7B, RUBCNL, CNRIP1, LGALS9, BCL6, ADGRA3, BUB1, MT1G, LIMS1, KNL1, KLRB1, EVI5, CXCL8, RGS2, FPR1, TIAM1, POU2F2, PRDX1, FMNL2, CTLA4, NCR1, COL24A1, GAS7, CCL5, WDFY4, BCL2A1, AKR1C3, NRCAM, TNFAIP2, NUF2, MYO1B, CSTB, HERPUD1, CLDN5, HLA-DRB5, RASGEF1B, SERPINF1, ACRBP, SYT1, FAAH2, CD83, CENPU, PDGFD, S1PR5, CXCR6, SIGLEC10, CD79A, RCOR1, PAG1, RNF130, ITM2A, C19orf38, CNTNAP2, RASGRP3, DUSP2, MACC1, BCL2, HPGDS, TRIB1, CD160, JAZF1, SAMSN1, CHI3L2, CYBB, SPRED1, L3MBTL4, FNIP2, ZNF331, LYST, FCRL1, NR4A2, SLC1A7, LGALS1, PRDM5, IFI27, MT-ND1, EPSTI1, ILDR2, MAP7D2, NELL2, IGFBP7, AURKB, RAB11FIP1, CPA6, NEIL1, LGALS3, POLQ, NETO1, ADGRG3, KLRF1, CSF2RA, SPECC1, CD44, FCGR2A, CLC, IDO1, RAB32, RBMS3, IL17C, LILRA6, ZC3H12B, TLR4, MYL9, ID3, INPP4B, NCAPG2, BCL7A, ANXA5, MEGF9, CHST2, TBX21, ZFP36, CEP55, EPB41L2, MBOAT2, ABLIM1, ZFP36L1, CKAP4, CYSLTR1, PAPSS2, SAXO2, PELI2, NOTCH2, CMIP, KHDRBS2, CTSZ, B3GNT7, GABARAP, CD163, NAP1L1, CHAD, CARD16, FANK1, CDCA8, BNC2, SGCD, CARD11, GEN1, CD79B, HJURP, GADD45B, IFI30, SORBS2, PGRMC1, LMO2, CORO1C, THRB, NCOA4, ZC4H2, CD3G, RGS10, RASSF4, CD27, SLCO3A1, TMEM156, AIF1, RNASET2, SLC25A37, SETBP1, CHL1, QKI, TTN, HOPX, CSF3R, CD8B, DRD3, MT1E, CYP7B1, DTHD1, ADIRF, SLC8A1, FOXJ1, GRIP1, P2RX1, CD96, GLDC, SEL1L3, UTS2, SYCP2L, KCNE4, DERL3, LACTB, LRRD1, CAMK4, KIF26B, DUT, SYTL5, STX11, SLC43A2, CD200, RGS7, IGF2BP2, CENPA, SLC4A4, ERICH3, TBC1D8, MB21D2, MME, NFATC1, ATP2B1, BLNK, TXK, RFX2, KLRC2, EOMES, PPBP, HDC, LILRB3, MYL4, KIF13A, YES1, TNFRSF4, PTTG1, PPP1R14A, GPR183, F5, ADM, ARHGAP24, RETREG1, TROAP, GPC6, LRP1, SERPINC1, XCL2, TOP2A, NIBAN1, RUFY1, CCL4L2, DNMBP, VMO1, GLT1D1, IL12RB2, STAT4, PCDH9, GPR155, MED12L, RNF157, TUBA1A, TP63, PALD1, CFP, FOSB, CLEC4E, PACSIN1, PTPRS, SPARC, PCDHB9, HRH2, NAAA, PLCL1, SCGB3A1, PIP5K1B, MAP3K7CL, MYBL2, TFEC, PTGER3, SH2D1B, TLE1, EDA, ABCB9, HMGN2, DOCK3, MAP3K8, INPP5A, CDR2L, CCR9, GPAT3, CMSS1, DSCC1, TREML1, AREG, ARHGAP15, CCNB2, CDC20, CCSER1, PHACTR1, LPCAT2, CA2, SLC24A4, ANTXR2, TBX1, SYNM, MAGI2, DYTN, THEMIS, ACY3, SIRPB1, PLPP3, SH2B3, ERVMER34-1, PLSCR1, TCF7, SECTM1, JAML, PRKN, NPIPA3, HERC5, GTSE1, PGD, CCDC88A, RPS4Y1, HEMGN, CMTM8, HAVCR2, RIMKLA, RNLS, OSCAR, GNLY, NRG1, HBG1, PLEKHO1, MZB1, CREB5, S100B, MAD2L1, CAV1, SOX4, IRF1, KIF20A, GRM4, ZFHX3, TCF7L2, ATF3, GMNN, ADAM28, S100A9, IFNGR2, TTLL10, ENTPD1, NUP214, SBF2, CD14, SLC40A1, HPGD, GALNTL6, NIBAN3, RGL1, OGFRL1, CTTN, IL3RA, AIRE, IFITM1, SIPA1L3, FUT7, JADE3, RAC2, NRIP1, CSGALNACT1, EPHB1, IL10, CISH, AK5, CKB, CXCR3, PAK1, MCTP2, ZP3, ALAS2, SELL, KIR3DL2, STEAP4, MMD, GAB2, ATP11A, NRP1, CXCL13, KIR2DL1, PPARG, SIRPA, FKBP5, LEF1, CCDC50, HSP90B1, CDO1, BOK, BAZ2B, RNASEK, EMP1, SLC6A13, LDHA, PLD4, ACVR2A, MT2A, TMTC2, AGFG1, ANKRD7, NID1, HBZ, PLBD1, SIGLEC7, DLGAP5, SLC13A4, CLEC1B, HELLS, RBM47, MS4A1, NCS1, KCNK6, MICAL2, ETS1, EHD2, SELENOP, PTPN3, MCEMP1, NCF2, CCR10, CCR7, DOCK5, CD37, TK1, CLIP2, PPM1E, GADD45A, TCL1A, RAC1, FOLR3, KANK1, FCHSD2, STX7, CENPP, STRBP, ALOX5AP, SESTD1, SVIL, CRIP1, KIF14, STMN1, KLF4, MSR1, ITGB1, CTNND1, ADK, LRRIQ1, VAMP5, ICAM1, KIF26A, ENKUR, GCA, NLRP3, MT-ND5, CLEC12A, SUB1, NFE2, PRELID1, FGD4, PLAC8, LMNA, TENT5A, SCD5, UBE2S, SPTSSB, LILRA4, MCM2, TUBB4B, SEZ6L, ELAVL4, ITSN1, CADM1, TLL2, NAPSA, UBE2J1, LAYN, PCBP3, FLVCR2, TNFRSF13B, CPM, DOCK4, ALOX5, SLCO4C1, PTAFR, TSHZ2, GBP1, PLXDC2, MRLN, CTSH, ESM1, MAF, MAP3K1, NUSAP1, TLR2, SORT1, PADI4, JUND, PF4V1, KLF2, DUSP4, ANPEP, PDE4B, SULF2, IMMP2L, ATF5, PKM, CERS6, KLHL4, LTA4H, CUX2, PBX1, SLC25A5, TMEM40, CENPW, TM4SF19, TOX2, GPM6A, C19orf84, LRRN2, CALHM6, CCR1, NPHS1, CD300E, APOBEC3A, IL2RA, GLUL, TXN, TMEM163, FMN1, NEFL, EMID1, CLSPN, G0S2, CFAP73, ZNF438, EBF1, PTPN13, FCN1, BMP6, KIFC1, AIM2, COL6A2, MSLN, KLHL14, LILRA1, LCN8, CD28, PCLAF, BEX3, TMEM178B, HIP1, WDR93, CDT1, FYB1, RGS1, UGCG, TBC1D9, SNED1, PRG2, LSP1, RASD1, PSTPIP2, ACP5, PPP1R15A, RALGPS2, SEMA3G, HSPA5, MAGI3, EPB41L3, ITGAM, RAMP1, TALDO1, KIFC3, COLQ, PCNA, ESAM, CKS1B, CHST15, TNIP3, PTPRR, IRF7, STIL, RANBP1, APOO, LY86, ANKRD9, PRKCA, PCSK5, ST6GALNAC3, DAB1, MN1, CYFIP1, CENPE, ANKRD30B, SEMA3A, PDLIM1, SDK1, BUB1B, ZWINT, GINS2, TTYH3, IFI44L, LRRK2, RP1L1, MGAT4C, IL7, SAT1, RHEX, S100A11, NFIA, CA3, PLAGL1, EVI2A
Column: mmc3.xlsx-16-TemEffectorhelp_vsNotSCs-Unnamed_1

Genes (1205): LDHB, TKT, MAML3, BAZ2B, LGALS2, MGLL, KIFC1, MB21D2, PLA2G4A, C5AR1, DAPK1, BACE2, MAML2, RRM2, SEMA5A, GALNTL6, CEBPD, FAM131C, DUT, RCOR1, FRMPD3, MZB1, RANBP1, MSANTD1, RCAN3, DAPP1, FNIP2, KCNK13, KLF6, DOK3, IRF8, RBP7, GLI3, SUB1, PCDH9, ORC6, GAPT, ZNF704, CDT1, CD19, SAXO2, RFX2, NFE2, RHOBTB3, SAMD12, GSTP1, GCM1, RPS4Y1, ARHGAP42, ACSL1, APLP2, TCF7, PBX1, IL6R, IL2RG, IL13RA1, TMEM17, LARGE1, OLR1, CDC42EP3, IRS2, ATF3, VAMP5, IFI6, SLC44A1, RBFOX2, CXXC5, NYAP2, PTPRR, RTN1, PRDX1, CLIC2, TTC28, KIR3DL2, SLC24A4, RGS13, RBBP8, ERICH3, KLRF1, DSC2, FAAH2, PLPP5, CD83, RBPJ, TPPP3, TLE5, MED13L, RNASE2, CRISPLD2, MRLN, MT1E, ZBTB16, NPC2, PTPRM, FLVCR2, HMGB2, FGL2, SLC29A4, PRG2, LILRB2, HES7, QKI, CDKN1A, KRT1, KLRC4, FLT3, OSBPL11, RBM20, MEGF9, ALDH2, OTOF, FCRL3, CTLA4, PRDM5, KIR2DL4, UGCG, TP63, DUSP1, SUGCT, KCNK7, CD7, DST, RASSF4, GRM4, RFX4, CLEC12A, RPL22L1, SCD5, SERPINA1, IFITM1, DPH6, GREM2, PLXDC2, NPHS1, PTGIR, DRD3, TMTC1, FNDC3B, PGD, SNX9, CCR6, CENPE, PPM1L, RASSF6, LTB, EMP1, BACH2, MEIKIN, TAFA1, DIAPH3, SLC7A11, AFF3, AP1S2, LILRA6, PPM1F, CXCL8, YWHAH, TUBB, SLC25A6, JAML, STPG2, IFNG, NOVA1, AK5, PSAP, SULT1A1, RBM47, HNMT, PZP, APBA2, GRK3, PTGDS, CCNB2, ADAM23, CMC1, UBASH3B, EAF2, IMMP2L, HBZ, PTPRC, EREG, JAK2, PLAAT2, PAPSS2, BNC2, MS4A1, TNFSF10, TUBB1, BASP1, CCDC50, DOCK5, S100A12, KCNJ10, LRRK2, CAV1, ZFP36, RASGRP3, KIF15, SPC24, FYB1, SRGAP1, HLA-DRB5, AREG, ADGRG1, MCEMP1, SKA1, CD72, LILRB4, ELAVL4, GADD45A, FCGRT, CREB5, HBA1, CLMN, AUTS2, FOXO3, ADGRA3, ATP2B1, CD79A, CUX2, SHCBP1, EPB41L3, DLGAP1, FCER2, EFHD2, AGFG1, C12orf57, CDCA8, CTTN, S100Z, WDFY3, CENPA, FOXJ1, MCTP1, PTK2, JUND, ADTRP, IFI44L, SDK1, ADAP2, DMXL2, SLC25A5, MCM10, HJURP, BMP6, CDCA2, CA2, IL26, AURKA, CDC45, CDHR4, RAMP1, TNFRSF4, CXCL13, MN1, MAP1A, TIMD4, PGRMC1, FANK1, SLC25A2, GZMB, BANK1, LCN8, GNAQ, FOLR3, VSIR, VNN1, TMEM156, CNFN, CPNE8, HLA-DQA1, LRRC4C, RNF24, HLA-DMB, FCRL1, BCAS1, CADM1, EPSTI1, CCNE1, MSLN, CD302, TBC1D8, PECAM1, HSP90AB1, MEF2C, CHODL, SIRPA, C19orf84, IL18RAP, JAM3, TSPO, ACTG1, RAB3C, CNRIP1, CYP46A1, SVIL, MYO1D, CHST2, KLHL4, EMP3, RAB13, TPRG1, ETS2, ESR1, CD36, TSHZ2, RUFY1, GLT1D1, PTTG1, CALR, L1TD1, TIMP1, C12orf75, GCA, GRN, SHROOM3, TBL1X, NCF2, PEG10, CARD16, CLIC1, EPHX4, SPTSSB, ARMH1, NAMPT, ARHGAP24, NPIPA3, MYL4, CDC6, HINT1, BEX3, VIM, NACC2, HIP1, KLRC1, GPR155, SIPA1L1, NFIA, CARD11, PMAIP1, SGO1, AHNAK, ESAM, EGR1, ADIRF, CDS1, PCDHGA7, PSTPIP2, GAS7, FGF18, CD34, DERL3, INPP5A, MCTP2, ELFN2, ANKRD7, IL10, LRP1B, TCERG1L, IER2, GZMH, RAD51AP1, CHL1, TNFRSF1B, CDCA7, NPW, RASGEF1B, DLGAP5, NCOR2, PRF1, CD70, UBE2E2, KIR2DL3, WWC2, SLC4A4, NR4A1, COTL1, CCR7, TNFAIP3, P2RY14, SMCO4, INSR, TMEM40, ABCB1, CARMIL1, AOAH, ADK, EDA, P2RY13, SDC2, COXFA4L3, CLEC4E, L3MBTL4, NRCAM, CD33, SGK1, LACTB, OGFRL1, THBS1, CST7, IGLL1, NAPSA, IL2RA, FOXP1, GPR183, RASGRF2, MNDA, ACSM3, PTPN3, LGALS3, CYSLTR1, SNED1, BLNK, MGST1, SPECC1, TSC22D3, DACH1, DPYSL2, CD27, SYTL5, NEIL1, HPGDS, PCDHB9, NEDD4L, IER3, DLEU7, DAAM1, CCL4, LILRB3, IKZF2, DISC1, FCHSD2, DTL, SOCS3, MYO1E, IFI27, SORCS3, ZYX, TUBB4B, PPP4R4, CENPU, SERPINE1, DIAPH2, ITM2A, ZSWIM6, BCL7A, CD44, SCIMP, RGS1, RAD51, PILRA, DSE, MS4A6A, BEX1, MED12L, CYBB, CSTA, AQP3, SGCD, CX3CR1, COLQ, RGS7, PELI1, PRSS23, DSCAML1, TBX1, COL24A1, TNFSF13B, RUSC2, ACTN1, SLC4A10, PRKCE, CD68, UST, APP, UBE2S, SAMHD1, LYPD6B, PLAUR, TMTC2, LAP3, LIMK2, MAP7D2, CCNA2, ADM, SIRPB1, CYFIP1, CDA, LGALSL, CD79B, DOCK3, MYOM2, PRAM1, LEF1, CACNA1B, SPARC, MAGI2, PTPRE, ALOX5, LST1, LYL1, BLK, HEMGN, RAB31, MCM4, PRICKLE1, MBNL1, SPI1, CD37, BRIP1, NUSAP1, GRIP1, SMOC2, YBX3, ZNF438, TET2, MERTK, NCAPG, SNX30, ASGR1, ADAM19, NEXMIF, PDLIM1, CLU, SRGN, S100A8, ROR2, MCM2, HLA-DPA1, SH2B3, HSPA8, FCGR3A, LRP12, PTAFR, TLR2, TOX, JDP2, TNFRSF17, COL19A1, CATSPERQ, PAX5, UHRF1, RNF212B, DAB1, LMNA, TRIB1, DSCC1, STARD13, ZFP36L1, C11orf96, HCST, NAAA, PYCARD, ARMC7, OSBP2, CD3G, MAP3K8, TPD52L1, LAG3, RGS10, TNFAIP2, MAFB, FCRL6, RNF144B, KIF26A, SNTG2, NFKBIZ, SEC14L3, RHOB, EPHB6, SH3BGRL3, FOXP3, DDIT4L, IGF2BP2, HVCN1, SNX10, NKG7, GZMK, ALOX5AP, FRY, CD9, TREM1, TNFRSF18, EVI5, RALGPS2, MAL, CCNB1, LDLRAD4, PLEK, PLD4, KLRC2, TBC1D9, SLC40A1, IRAK3, ADGRE2, SFTPB, PPM1E, C1orf54, ADGRB3, TENT5C, PLXNB2, FGFBP2, GTSE1, DAB2IP, STAT1, LRRIQ1, ASAP1, PPBP, TMEM178B, RGCC, AGAP1, HLA-DPB1, RIMKLA, HOPX, MYL6, JCHAIN, EMID1, SH2D1B, GAB2, GADD45B, FANCC, SYTL3, CTSW, TGFBR3, SPRY1, CPA6, FN1, PDE7B, ITGA9, LGALS1, SULF2, CES1, NAALADL2, EPB41L2, OXTR, BACH1, ARPC3, GEN1, MYO3B, CFAP73, C1QA, HES4, NELL2, SEZ6L, TBXAS1, SLC14A1, PLXNC1, MAF, MICAL2, GNLY, FAM110C, RAB32, UBE2R2, IRF4, SIPA1L3, KCNQ5, CTSD, SYT16, FAM111B, CSF2RA, ARHGEF28, RASD1, RUNX2, IFITM3, ACY3, NHSL1, CLDN4, QPCT, ERVMER34-1, HLA-DRB1, ABCA1, EVI2A, KLRK1, TTC38, CPM, SPRED1, BCL2A1, KANK1, GMPR, PLCL1, KIR3DL1, ANK3, GRIK4, IFIT1, KLRG1, SERPINC1, FOS, PAM, ABTB2, CERS6, SLC22A15, ANXA5, DNM3, MMD, BATF3, SLCO4C1, GPBAR1, NRP1, CRIP1, GPM6A, ACER3, TRAT1, PKIB, SAMSN1, MYBL2, EBF1, TTLL10, KLRC3, F5, ME1, ANTXR2, KLHL14, PTPRG, LRRN2, PDE4D, ZEB2, SLC2A9, ATG7, GNS, P2RX5, RBFOX3, SECTM1, TRIM58, CDK1, SPON2, BOK, PLK1, TCF4, RAB27B, GBP1, HDC, TSHR, E2F2, FGR, PPP2R2B, STX11, MCL1, CD160, S100A10, JARID2, NCAM2, SPOCK1, C1orf162, PDGFD, EHD2, KIFC3, ZNRF3, ARHGEF40, ADGRE1, KIF20A, ASGR2, ARHGAP6, SIGLEC7, POLQ, EPHB1, KYNU, PARM1, TIMP2, CKB, AGBL4, NAIP, CRTAM, HACD1, RGS18, PLPP3, HMGA1, PLXNA4, CTNND1, APBA1, GNG11, BICC1, CLDN5, GLRA3, ADAM28, ASCL2, SLC31A2, TMEM163, MCC, FCRL5, SYTL2, CMSS1, FCRL2, FRMD3, HBG1, LILRA4, MYO1B, YES1, ANKRD30B, DUOXA1, ZFAT, GAB1, SMC2, ENKUR, ACOT6, CORO1C, TEX9, CHST15, MAP3K7CL, KLRD1, IRF7, FGD4, KLRB1, FXYD2, CDK14, WWOX, CHN1, NCR3, HIPK4, TBX21, ATP6V1A, MAGI3, KDM1B, PF4, PTMS, TSC22D1, PELI2, SLC35F3, CPED1, NEFM, TEX14, SLC6A13, AXL, HEY2, C9orf57, TCF7L2, CLIC3, CXCR6, B3GNT7, PCLAF, HBB, CCNG2, CCDC88A, LAIR2, UBE2D1, ANKRD9, MYC, VMO1, PRELID1, CTSZ, HLA-DRA, LAYN, CD99, PDE3A, PTPRS, FGD1, C9orf72, ABCB9, NMUR1, ITM2C, HLA-DQB1, SCLT1, EOMES, RNLS, FCN1, CSF3R, EXT1, SH3RF2, IL3RA, RAC2, SYT1, LYZ, FOSB, SORT1, PLBD1, F13A1, IRF1, CMTM5, PLSCR1, SNX8, CPVL, HRH2, NIBAN3, GINS2, CCR1, SLC24A3, CD8A, ALCAM, SMPD3, ACP5, INSL6, NPM1, TMEM74B, ADAMTS17, IFNGR2, TGFBI, PCBP3, CAPG, LY96, SEMA3A, FCGR1A, ARHGAP26, CXCR3, UTS2, TENT5A, S100A11, PRKN, TM4SF19, GLCCI1, FBXO43, ID1, NCALD, SNX22, STEAP4, CDR2L, TYMP, JADE3, IL17C, MPP1, NCOA4, ACVR2A, S100A9, GLDC, LINGO2, NETO1, CDCA5, DENND1A, ICAM1, NEGR1, MS4A7, RTKN2, CR1, AURKB, TSPAN13, BIRC5, SLC22A31, AARD, HMGN2, CPNE5, TCL1A, IL12RB2, SH3RF3, FTH1, MOB3B, ST6GALNAC3, ITGAM, STIL, RBMS3, SAMD4A, NRXN1, PLEKHG1, HMMR, ANKS1B, CFD, CXCL3, CKAP4, IL1B, E2F5, LILRA5, TXN, ZC4H2, RNASE6, SIGLEC10, TRPA1, AIF1, RUBCNL, RXRA, CSTB, ETV6, PACSIN1, PRAG1, EPS8, AKAP6, RPS26, CTSS, SHTN1, CDO1, CD52, SOX5, NOSIP, EPB41L4A, PF4V1, CD163, C8G, LPCAT2, KCNE4, CTSG, CMTM8, NUF2, PRDM16, MS4A4E, TRPS1, OSCAR, FCGR2A, MELK, ATP11A, MARCKS, KHDRBS2, HMGB1, NCF1, GLUL, NR4A2, TLE1, TNFAIP6, ADGRG3, OSBPL10, HLA-DQA2, ACRBP, PCSK1N, TXNIP, MEIS1, DLG2, PPP1R14A, ALAS2, PTGS2, LMO2, CYP7B1, CMIP, BLVRB, ID3, PALD1, SH3PXD2B, CD200, TTN, PPP1R36, TREML1, ITGAX, SLC2A3, SASH1, CSF1R, GADD45G, MT1G, SYCP2L, PLAGL1, SPC25, ESCO2, BIRC3, HMGB3, ABCC3, PTGER3, PKM, CISH, WDFY4, CENPM, LYAR, DUSP2, MS4A4A, S1PR5, POU2F2, PCNA, RP1L1, PDE3B, LIMS1, FUT7, BCL6, ANXA2, NEFL, LYST, SCN9A, MYBL1, PBK, CA3, CKS1B, XCL2, LILRA1, C1orf21, FILIP1L, KIF11, RORB, PARD3B, IDO1, EGFL7, CENPP, ISG20, ILDR2, PID1, NCR1, LDB2, LRRD1, HIF1A, KIR2DL1, DYTN, CD69, GPRC5B, UBE2T, SELP, NIBAN1, ZC3H12B, ETS1, OSBPL6, CCR2, PLCB1, ANO6, PKIG, CLC, CAMK2D, TLL2, PACRG, ST8SIA6, DGKG, TNFRSF13B, BST1, RGL1, CLEC1B, ZFHX3, KIF14, PRKAR2B, MBOAT2, PAWR, NRIP1, TLR4, COL6A2, BUB1, RNASET2, CRIP2, KCNK6, KCNH8, TYMS, TPD52, PIP5K1B, CD3E, PCSK5, C19orf38, MBOAT7, GZMA, SLC25A39, HELLS, VCAN, CCL4L2, GNG7, MEF2A, ZNF703, GNB4, DTHD1, SPTLC2, MYADM, A2M, CREB3L3, KNL1, ZNF804A, AIRE, CD8B, CST3, EMILIN2, ARPC1B, CLIP2, CD74, WDR93, APOBEC3A, NEXN, LRMDA, THRB, DUSP4, CFP, CDC20, F2R, FKBP5, PTGDR, RAC1, CCSER1, AHR, DNAH8, BCL2, GPC6, SLC1A7, CD300LF, ATP8B4, NCAPG2, NFATC1, SPOCK3, CTSH, GNGT1, ISG15, MSR1, PTPN13, ARPC2, DNAJC5B, ST3GAL6, TTYH3, SYK, ABCA6, GASK1B, SETBP1, CPA5, SLCO4A1, CKAP2L, TROAP, STAT4, FABP5, HPGD, ZNF331, IFIT3, SORBS2, HLA-DOB, CD3D, MAP3K20, GALNT14, KIF13A, LY86, KCNK10, JAZF1, HDAC9, EVL, TOX2, DEPDC1B, ZMYND10, C5AR2, TNIP3, NRG1, SLC8A1, CTSB, P2RX1, HLA-DMA, NCS1, MATK, IGFBP7
Column: mmc3.xlsx-17-TemEffectorhelp_vsSCs-Unnamed_1

Genes (983): FOLR3, PGD, ADORA1, SPOCK3, PTTG1, HAVCR2, INPP5A, WDFY4, HLA-DMB, CENPP, TIPE3, SEC11C, SSR4, ABCB1, LDHB, TLR4, IL7R, SMC6, FCRL1, PRAM1, KIR3DL1, KIF14, PKMYT1, PKIG, LILRB2, DNASE1L3, ID1, NETO1, UBASH3B, HRH2, LIMS1, NAMPT, TMEM163, CDC45, ANTXR2, TENT5C, FLVCR2, CTSL, CST7, NCOA3, ASGR2, NAALADL2, E2F1, CR1, RAB31, NRIP1, DIAPH3, MAF, HTR7, PDE3B, IRF7, NCF2, COL24A1, CDCA5, CCDC88A, ARHGAP15, GPR183, CERS6, MCEMP1, COL6A2, CENPA, YWHAH, LYST, CHST2, BCL2, SNX22, ABLIM1, L3MBTL4, EVI5, SCN9A, UGCG, TLR2, MB21D2, POU2F2, MXD1, OLFM1, LAYN, SLC40A1, STPG2, CD44, HMOX1, PLPP3, PLBD1, LAIR2, LRMDA, MYBL1, SERINC5, BLVRB, BLNK, ARL4C, KRT86, TKT, BLK, AKR1C3, MATK, SARAF, LILRB4, NCOA4, LIMK2, SPIB, MT-ND5, TIMP2, IL32, GGA2, HSPD1, HBA1, FCER1A, PTX3, EMILIN2, NCR3, SLC44A1, MS4A7, PYGL, CCNA2, CACNB4, APLP2, MAL, CYP46A1, SMOX, SCGB3A1, PLA2G7, THSD7A, HES4, MYOF, MYL9, SGK1, CLDN4, TOX, MT-ND3, RHOB, CMTM5, RANBP1, DERL3, UBE2J1, CTNND1, FGD4, PTPRE, LILRA5, DPYSL2, PYCARD, TNFSF10, RPL22L1, FOS, RHEX, SECTM1, PDE7B, ASGR1, TUBB, MCM2, RNF144B, CCNG2, F13A1, MEIKIN, APBA2, ZC3H12B, JCHAIN, TIGIT, LILRA6, PRR16, AP1S2, DGKG, PTGDR, CKS2, PLPP5, CPNE8, CLIC2, FKBP5, BRI3, MYO1D, NACC2, NAIP, F2R, FUT7, RAB32, PLXDC2, LYAR, TMEM176B, CENPM, CYP1B1, GPM6A, LILRA2, DKK2, DNM3, AUTS2, MGLL, IFITM3, FGFBP2, AP1S3, SULT1A1, IL1B, MYO1F, ABCA9, FAM20A, CD22, DNAJB1, APP, CD300LF, RUSC2, RRAD, ESAM, SNX30, THEMIS, FGF18, S100A8, EPB41L2, RCAN3, RNASET2, SNX10, SPECC1, IRS2, NEXN, C1QB, DEPDC1B, LTA4H, JAZF1, PRKCA, CHST15, S100P, RUFY1, SEMA3A, SLC4A1, CTSD, PELI2, PHACTR1, NAAA, NMUR1, DOCK5, APMAP, SLC35F3, NCF1, RGS1, PRELID1, BICC1, LGALS9, TBXAS1, FCN1, CISH, DLG2, LYPD2, TOX2, ST18, NCALD, MACC1, DNMBP, PLXNC1, SASH1, TTYH3, ZFP36L2, TBC1D8, GLI3, SMC2, CLEC12A, FNDC3B, CCR1, ACER3, MPIG6B, MSR1, CEP78, SIGLEC7, CXCL10, CCR10, PKM, PTPRM, HSPA5, CCL4L2, DOCK4, GZMM, LILRA1, PF4V1, CD9, RNASE6, UBE2S, TPRG1, RASSF2, ISG20, SLC25A5, TBX21, RILPL2, PRG2, ARID5B, RALGPS2, IGSF3, PTPRS, PCSK5, TALDO1, CLEC4A, SCIMP, KLRC1, IGFBP7, SETBP1, TAGLN2, RASGEF1B, RANBP17, KLRG1, NOTCH2, LIMCH1, ANXA5, ITGAX, CDKN1A, GNG11, CDT1, IFIT3, IFNGR2, TP63, PRAG1, ANXA3, C12orf57, EVL, C1QA, PRLR, HACD1, DPH6, CD19, CMIP, TNFRSF21, NCAPG2, SIRPA, CPA6, CXXC5, IER2, FYB1, ACSL1, BATF3, EPSTI1, KCNQ5, CKS1B, NFKBIA, PDGFA, SCD5, PAM, CYP27A1, CD300E, IMMP2L, BAZ2B, AQP10, NPHS1, DST, DRD4, AGFG1, BRIP1, CD3D, HVCN1, ID3, VNN1, DHFR, RHOC, BCL7A, NOSIP, L1TD1, HLA-DOB, MT-ND4, FCGR1A, CD83, RAB27B, CSF3R, GNB4, AGBL4, RSPO2, RAD51, SIPA1L1, SYNGR1, DAB1, PAX5, KLRD1, SLC14A1, PALD1, CORO1C, ID2, LSP1, LACTB, RNLS, DACH1, FCHSD2, EMP1, FCGR3A, MGST1, AFF3, TMEM176A, KCNK10, ACVR2A, ADAP2, HSP90B1, C19orf33, NHSL1, LMO2, SNCA, NUF2, NCOR2, NR4A2, EEF2, ITGA2B, IL17RA, FOSB, UBE2C, LTB, ANK2, OSBPL10, PCBP3, GLUL, FANK1, PRKN, SNX9, CLIP2, ATP8B4, ATP2B1, MAP7D2, CRIP1, CCR7, NPC2, LILRB1, ETS2, CD200, GPBAR1, SEL1L3, P2RY13, ANKRD9, FCRLA, CMSS1, SLC2A9, DAB2, CD99, TROAP, DUSP2, P2RX1, SOX4, CUX2, LMNA, SLC2A5, FCRL3, MLXIPL, WDFY2, VSIR, HMGB1, ADGRG3, LHFPL6, TMEM51, MT-CYB, LDLRAD4, RGS18, GAS7, NUP214, BCL2A1, SERPINA1, BANK1, RCOR1, NFKBIZ, CDHR4, MAP3K8, MCM7, ATF3, PDLIM1, GADD45B, MYADM, KLF6, GADD45G, DAAM1, CCL5, DAPP1, LAG3, ZNF804A, IRF8, EVI2A, RAD51AP1, NCAPG, XIRP2, PPA1, KCTD12, CMTM8, SLCO3A1, PDE4B, AIRE, KLRC3, G0S2, SDK1, CDKN3, TGFBI, RGL1, AIM2, C19orf84, BTG2, LAP3, PACSIN1, C19orf38, ZNF703, EMID1, COL4A3, JUN, MAFB, S100B, MPP1, CORO2B, PCLAF, IL13RA1, MT-ND4L, LCP1, TPD52, CDO1, ADGRE2, APOO, KIR2DL1, MGAM, KIF15, P2RX5, RTN3, C1QC, FBP1, DUT, BID, MT-ATP6, TUBB4B, CD33, CTSB, ZNF385A, MBNL1, C5AR1, HMMR, GZMH, MT-CO1, MT-CO2, SYK, EFNA5, IFI30, ME1, ACTN1, TIMP1, VCAN, TBC1D9, HSPA8, SLC43A2, CFD, DENND1A, SPEF1, STAT4, ADGRB3, MCC, GZMB, BIRC5, TPPP3, FCRL2, RNASE2, TYROBP, TCF7, MPEG1, ZFAT, CD1E, TEX9, AKAP19, MEGF9, PTMS, CD68, FCGRT, P2RY6, COXFA4L3, PTAFR, PKHD1L1, SPTLC2, ZNF331, CCSER1, KIF13A, CA3, SRGAP1, SUB1, CARD16, ZNF80, FCER2, NRGN, APBA1, HNMT, NELL2, NME1, CD3E, IL7, TREM1, MT-ND1, ENTPD1, TEX14, STXBP2, HIP1, LCN2, TSC22D3, ZSWIM6, SEPTIN5, TSC22D1, CTSS, TAFA2, LYL1, KLF2, MAP1A, ANK3, C9orf72, NKG7, CPED1, IL2RB, ZNF438, PRDX1, BCL11B, LPL, SKA3, TOP2A, DAPK1, NCS1, BMP6, NUSAP1, MT1H, EOMES, IKZF2, ICAM1, PPP1R17, CD36, PDZK1IP1, RPS4Y1, RASGRP3, MEIS1, LRP1B, GREM2, CDC42EP3, SIGLEC10, LGALS3, ETS1, PPP1R14B, OLR1, RGS2, UBE2T, CDK14, SORCS3, LRRD1, KLRK1, RNASE1, ADGRA3, HBD, GPR155, KLF4, MTSS1, CTBP2, PLA2G4A, S100Z, SH3RF1, CMC1, CYBB, GPRC5B, ASCL2, GPAT3, CD163, SOCS3, IL17C, MT1E, TNFAIP3, IGF2BP2, TNFAIP2, YBX3, MAP3K7CL, KHDRBS2, SELENOP, ITM2A, TTC28, SHROOM3, SERPINB2, B3GNT7, IL1R2, DENND5A, IL2RA, ENKUR, BEX1, SHCBP1, FXYD2, ORC6, RXRA, JADE3, FKBP11, EPHB6, ADAM28, FABP5, SYTL3, TNFRSF1B, ALOX5AP, STX11, B4GALNT2, MT-CO3, CD72, RIN2, CD86, JAM3, TREML1, SH2D1B, LY6G6F, PPP1R14A, HCK, SERPINE1, NT5C3A, RGS7, SGMS2, ITGAM, EDA, SAMD12, CXCL2, TCF4, DNAJC5B, LINGO2, MARCO, PILRA, TLE5, ZMIZ1, RBPJ, SLC7A7, ISG15, ARPC1B, PDE4D, GMPR, HCST, TM4SF19, IRAK3, STMN1, HMGB2, NEGR1, ARHGAP24, CRX, CAMK2D, FPR1, FKBP1A, PSTPIP2, LY96, ANXA1, BACH1, SIRPB1, SDK2, TUBB1, ESR1, GIMAP7, TRIB1, MCTP1, ZNF106, XKR4, MX1, SBF2, SPARC, KANK1, RETREG1, HMGN2, CPE, LAMP5, TK1, PLCL1, CTLA4, PKIB, COBLL1, ARHGAP26, CSGALNACT1, ETV5, CA2, CD40, ZC4H2, RBM47, PTGDS, WWOX, LILRA4, CD69, HLA-DQB1, HERC5, PCNA, NCKAP5, S100A12, MSLN, KIFC1, RNF24, C12orf75, SH3BP4, CKB, TFEC, ABCC3, GABARAP, SYTL2, KCNK6, HLA-DQA2, CPNE5, LGALSL, NCAM2, MELK, NUMB, LRRK2, CPM, PTGS2, VAMP5, UTS2, RASD1, S1PR5, MBOAT7, SLC25A37, GPC4, PLAUR, KCNK17, CEBPB, CYSLTR1, STRBP, CREG1, CYFIP1, JAK2, TMEM170B, CX3CR1, OAZ1, FLT3, ADGRG1, FBXO43, OSBPL11, PRKAR2B, HLA-DPB1, SLC11A1, HLA-DRB1, GNLY, PAG1, RASGRF2, CHAD, QKI, GMNN, CPPED1, ATF5, HIF1A, TNFAIP6, PECAM1, SYCP2L, C8G, GRIP1, FPR3, EIF5AL1, GAB1, ITM2C, KLRF1, RBFOX2, TUBA1A, CES1, KLRC4, ALDH2, ESCO2, PHACTR2, CLIC3, POU2AF1, TNNT1, TBL1X, SMC4, SAMSN1, BST1, OGFRL1, HPGD, GRK3, RBMS3, ALDH1A1, CDCA8, TPX2, PARM1, PPM1F, CARD11, SGO1, DSCAML1, NFE2, TMEM178B, FHIT, RRM2, UST, MS4A4A, STIL, TCF7L2, EFHD2, CRTAP, ZNF704, RASSF4, SMCO4, RAB11FIP1, CDS1, INPP4B, SELP, FILIP1L, MT1G, PCDHGB6, MCM4, SH2D2A, RP1L1, ZWINT, CLEC4E, FAAH2, TNFRSF4, HLA-C, ZNF98, DMXL2, PIP5K1B, EMP3, MAPKAPK3, JDP2, PPM1E, AHR, STAT1, MAGI3, ACRBP, CALHM6, CENPE, ARPC2, SEZ6L, WDFY3, GLCCI1, SLC24A4, PF4, IFI44L, LY86, CCL3, GINS2, CD14, DTNA, ZFHX3, UBE2D1, PELI1, FN1, RNF157, BIRC3, CAMK1, SPON2, COCH, CLEC1B, SLC6A3, SLC31A2, IFI27, SUGCT, CALM1, ACP5, LEF1, SAMD4A, CTSW, KCNK13, MRC1, ITGA9, TXN, IL3RA, SDC2, CPVL, RAC2, MMD, CXCL8, PRSS23, MCL1, PLXNB2, JUND, VMP1, SLCO4C1, DLGAP1, ZNRF3, BCL6, CREB5, SCN1B, TLE1, ST8SIA6, ZMYND10, SAMD3, SPRED1, CD302, RGCC, PRKCH, CSF1R, KIRREL3, FOXO3, ALOX5, ASAH1, DIAPH2, CATSPER1, ANXA2, PGM5, IL10, LPCAT2, CRIP2, DMD, IFITM1, EGFL7, ST8SIA1, GCA, EPS8, PAK1, PLAC8, PPP2R2B, SMIM22, BEX3, SYT1, IER3, CAV2, DDIT4, TMTC2, CD79A, SH3BP2
Column: mmc3.xlsx-18-DC2_vsNotSCs-Unnamed_1

Paper: PMC12629823 (part 6 of 10)
